Paper: PMC10522270
Gene lists read by software from the paper's tables and supplementary files (Rummagene). Names were converted to human gene symbols, whatever the organism studied; row order is not kept.

Column: 2359-4292-aem-63-05-0536.nxml--mRNA
Caption: as oncomiRs (miRNAs that are deregulated during oncogenesis and cancer progression), as shown in **Table 1**  Bioinformatic prediction of microRNAs that target mRNA related with TGFβ signaling pathwayTGFBR1TGFBR2SMAD2SMAD3SMAD4SMAD7SMURF1SMURF2ARKADIA (RNF111)
Genes (8): SMAD2, SMAD3, SMAD4, SMAD7, SMURF1, SMURF2, TGFBR1, TGFBR2
